Paper: PMC11447192
Source: Rummagene, which extracts columns of genes from supplementary tables. Genes are given as human symbols even where the study used another organism, and not in the table's order.

Column: 262_2024_Article_3801.nxml-Table_1-GPCR
Genes (8): GPR68 GPR18 GPR65 CNR2 GPR174 P2RY10 GPR171 GPR183

Column: 262_2024_Article_3801.nxml-Table_1-Gene_name
Genes (7): GPR65 GPR183 GPR18 CNDP2 GPR68 GPR174 P2RY10
